Paper: PMC7131892 (part 158 of 222)
Gene lists read by software from the paper's tables and supplementary files (Rummagene). Names were converted to human gene symbols, whatever the organism studied; row order is not kept.

Column: NIHMS1554664-supplement-Sup_DataSet_4.xlsx-GO_MS_AB-Unnamed_259
Genes (26): ANXA2, ARL2, ATP6V0D2, BEND3, BRAF, CEP57, CHEK1, CHP1, CRIPTO, CYLC2, FAF1, GEMIN6, GLMN, HMGA2, INPPL1, INSR, IRS2, NDEL1, PCDHGC4, PINX1, POLR3C, RNF187, RXRA, SENP2, STC1, SYPL2

Column: NIHMS1554664-supplement-Sup_DataSet_4.xlsx-GO_MS_AB-Unnamed_260
Genes (26): AIDA, ATP1B1, CHMP4A, DIXDC1, DNAJB14, ETV5, FXYD1, KCNE2, KCTD12, LATS2, LRRK2, NCKIPSD, NOLC1, PAN3, PDIA2, PINK1, POLR1D, PPARA, PRKCE, RNF181, SLC39A4, SPNS2, STX3, TDRD9, UCMA, WFDC5

Column: NIHMS1554664-supplement-Sup_DataSet_4.xlsx-GO_MS_AB-Unnamed_261
Genes (25): AP2A2, APOD, BCDIN3D, CALM3, CHMP1B, CHP2, CYP4A11, DDX21, NEK7, NF2, NTRK2, PGAM1, PGRMC2, PHB2, PPP1R1C, PRRT2, PSKH1, RASA3, SH3BP5L, SHANK3, SHARPIN, SHCBP1L, SREK1IP1, TMCO1, TMEM129

Column: NIHMS1554664-supplement-Sup_DataSet_4.xlsx-GO_MS_AB-Unnamed_262
Genes (24): CCK, CST6, DIXDC1, FER, HEXIM1, HIPK4, ITLN1, LAMTOR1, LRRC24, NELL1, NLRP14, POM121L12, PRKD1, PTPN1, PTRH1, RAB8A, S100A1, SHISA5, SLC25A33, SMAD3, SRP19, TRDN, UBE2V2, XCL1

Column: NIHMS1554664-supplement-Sup_DataSet_4.xlsx-GO_MS_AB-Unnamed_263
Genes (24): AKR1C1, ANK3, AP3M1, APEH, BICD1, CASQ1, CDC25C, CHRNB2, CPSF4L, DCTPP1, HNRNPU, ILK, INS, INSIG1, MAPT, P2RY6, PINX1, PKN3, RAB26, SFN, SNRPD1, TOMM7, VPS51, WNT10B

Column: NIHMS1554664-supplement-Sup_DataSet_4.xlsx-GO_MS_AB-Unnamed_264
Genes (24): A2M, ABL2, BPGM, BRSK1, CCR5, CPAP, DCHS1, DRD3, DYNC1H1, FBXO22, FCGR1A, GRIN2B, IARS1, INS, KCTD4, PLA2G2C, PNOC, RNF123, RTN4RL2, SPATA2, SPPL2C, SREK1, TPCN1, UBE2E1

Column: NIHMS1554664-supplement-Sup_DataSet_4.xlsx-GO_MS_AB-Unnamed_265
Genes (22): ATP6V0A2, CDK1, CHP1, CPAP, FCRL3, HAUS1, LGI3, LRRTM4, M1AP, MAD2L1, NAB2, NHERF4, PIWIL2, PLA2G2A, PPARA, PRF1, RPSA, S100A8, SRC, SRSF12, TAOK1, UBC

Column: NIHMS1554664-supplement-Sup_DataSet_4.xlsx-GO_MS_AB-Unnamed_266
Genes (22): ARF1, CDC40, CELF3, CHRM1, CLN3, GREM1, HAUS1, KCTD2, MYO1C, NPSR1, ORAI2, PPP1CA, RAD54B, RNF180, SIK3, SMCR8, SPC25, SPRY4, TMEM179B, TSEN2, UBB, VTI1A

Column: NIHMS1554664-supplement-Sup_DataSet_4.xlsx-GO_MS_AB-Unnamed_267
Genes (22): ACE, ADIPOQ, ANKFY1, CALM2, CATSPER4, GRIN2C, LONRF2, LSM11, NEK8, PDP2, PLA2G2E, PRIM1, PRKAR1B, RNF144A, SEMA4C, SMAD3, STAT3, SUN3, SVIP, TRIM36, UMODL1, ZFP36L2

Column: NIHMS1554664-supplement-Sup_DataSet_4.xlsx-GO_MS_AB-Unnamed_268
Genes (22): AHCYL1, ATP6V0C, CCNO, CETN3, CLDN7, DDX42, DHCR7, GRM7, HCRT, LRRC66, MFF, PHB1, RNF139, RPUSD3, RSPH1, RYR1, SFXN5, SPINK6, SQSTM1, SUN1, TMEM163, UBL5

Column: NIHMS1554664-supplement-Sup_DataSet_4.xlsx-GO_MS_AB-Unnamed_269
Genes (22): ABCD2, ATP2A1, CEP295NL, CNOT7, DYRK1A, GPR17, GRM5, HNRNPU, HSF2BP, IGF2, INCA1, INTS1, LAMP1, MCOLN2, PELO, PKIG, PLN, RPS6KA4, SHMT2, SLC6A9, SOCS5, TPCN2

Column: NIHMS1554664-supplement-Sup_DataSet_4.xlsx-GO_MS_AB-Unnamed_270
Genes (22): ABCA5, ANAPC1, CCAR2, CEP290, CFAP157, CPLX1, KCNA4, MYORG, PPP1R3B, PRKAA2, PTPN1, RANBP2, SLC30A10, SLC30A7, SLC36A3, SOCS4, TPM4, TRPM8, TRPV1, TSEN15, UPF3A, USP19

Column: NIHMS1554664-supplement-Sup_DataSet_4.xlsx-GO_MS_AB-Unnamed_271
Genes (21): ACOX1, AGTR1, ARV1, CETN3, DNAAF1, KAT5, KCNB2, NF1, NIPAL1, OAZ2, QSOX2, RAB3B, SLC36A2, SON, SOST, TRPV1, TSSK3, TYW1, UNC13B, WNT3A, XPO6

Column: NIHMS1554664-supplement-Sup_DataSet_4.xlsx-GO_MS_AB-Unnamed_272
Genes (22): C1QTNF1, CELF3, COMMD1, CTNNB1, GM2A, GMFB, HNRNPU, KCNK9, KCTD16, KLHL10, LY96, MAPKAPK2, NELL1, RGS14, SLC6A17, SMG5, TPCN1, TRPC1, UBE2J1, UCN, WFDC10A, WNT3A

Column: NIHMS1554664-supplement-Sup_DataSet_4.xlsx-GO_MS_AB-Unnamed_273
Genes (20): CCR1, CCSAP, CORIN, ERCC3, FITM2, KASH5, KCTD8, LEP, NDEL1, NLGN1, NMD3, NPM1, PLA2G4E, RABGEF1, RBPJ, SLC25A29, SREBF2, TRIB1, U2AF1, ZGPAT

Column: NIHMS1554664-supplement-Sup_DataSet_4.xlsx-GO_MS_AB-Unnamed_274
Genes (22): BMP1, BUB3, EPHB1, HIPK1, HTT, KCNJ12, LAMTOR4, METTL6, NLGN2, NUP62, PDE12, PPP1R27, PSAP, RACGAP1, RRP1B, SKA1, SMARCC1, SNCA, SNUPN, SPINK1, SRC, TMEM170A

Column: NIHMS1554664-supplement-Sup_DataSet_4.xlsx-GO_MS_AB-Unnamed_275
Genes (22): ALDH1A3, ANXA2, AXIN2, CAMK2D, CCDC42, CDK1, CLN3, DCTN5, DYNLT2B, MYO5A, PIP4P2, PSMD1, PTPN2, QTRT1, SAFB, SLC16A1, SLC22A6, SLC30A8, STK36, WNT7A, ZNF675, ZNF804A

Column: NIHMS1554664-supplement-Sup_DataSet_4.xlsx-GO_MS_AB-Unnamed_276
Genes (22): ADARB1, AKR1C4, BCL2L1, BLOC1S2, CHTOP, CLK2, DDX47, GPER1, KCND2, LEPROT, LRGUK, NEK10, NPNT, PI4K2A, PLK3, RHOC, SIX2, SLC30A5, TERF2IP, TOPORS, TSSK3, WFDC10B

Column: NIHMS1554664-supplement-Sup_DataSet_4.xlsx-GO_MS_AB-Unnamed_277
Genes (22): ADAR, AKAP13, ATL3, BEND3, ENPP1, FIS1, FZD7, GPR6, INKA2, ISY1, LRRC19, NEMP1, NOS3, RAB37, SHOX2, SPAG17, STK39, TDRD5, TGFBR2, TMEM63A, UBXN2A, ZFYVE27

Column: NIHMS1554664-supplement-Sup_DataSet_4.xlsx-GO_MS_AB-Unnamed_278
Genes (21): CCNYL1, CDK5, CPSF4, CPT1B, EGFR, EPM2AIP1, FBXO45, FMN2, GDAP2, GPAA1, GRIA1, HSF1, NSUN6, NUAK2, PKIA, PROS1, ROR2, SIAH3, SPRED2, STAT6, SYT12

Column: NIHMS1554664-supplement-Sup_DataSet_4.xlsx-GO_MS_AB-Unnamed_279
Genes (21): CALHM1, CELF5, CRCP, ERFE, ERO1A, FZD7, GEM, GLMN, HAP1, HDAC3, LRRTM3, LYN, MN1, MYO6, PRKCI, PYGO2, SASS6, SLC25A37, SMAD3, SOCS3, USP16

Column: NIHMS1554664-supplement-Sup_DataSet_4.xlsx-GO_MS_AB-Unnamed_280
Genes (21): AP2A1, CDK20, DCLK3, FBXO45, FLRT2, HYDIN, KCTD13, MARS2, OAZ2, PLCG2, PROK2, RACK1, RRAGA, RXRA, SLC39A4, SMN1, STARD10, SUN5, THBS3, TMC1, U2AF1L4

Column: NIHMS1554664-supplement-Sup_DataSet_4.xlsx-GO_MS_AB-Unnamed_281
Genes (20): ADRB2, AKR1C1, AKT1S1, ANXA6, BUB1B, CAMKV, CIP2A, DYRK1A, FBXW8, GP1BA, LCN2, MALT1, MCTP1, NQO1, RRM1, SRSF2, TRPV6, UVRAG, VAMP2, VPS37A

Column: NIHMS1554664-supplement-Sup_DataSet_4.xlsx-GO_MS_AB-Unnamed_282
Genes (21): ADIPOQ, AGFG1, BABAM2, CABP4, DRC1, EIF5A2, GPX4, IGF2R, LRRC3C, MICU2, P2RX2, PLN, PTK2, RAVER1, SLC26A6, SLC39A12, SOCS1, STK17A, TRMT9B, UBE2C, VPS8

Column: NIHMS1554664-supplement-Sup_DataSet_4.xlsx-GO_MS_AB-Unnamed_283
Genes (20): CDC25C, DNAH3, ENTPD4, FASN, FOSL1, GHDC, GSTO1, ICA1L, IPO7, JUP, KCTD21, LMTK2, MIF, PDE6G, PHLDA2, PMPCA, PSMD2, RYR2, SNRNP25, ZFYVE9

Column: NIHMS1554664-supplement-Sup_DataSet_4.xlsx-GO_MS_AB-Unnamed_284
Genes (21): BAIAP2, CALM1, CNNM2, DDIT3, ELAVL4, ENPP1, FBXW5, INKA1, MAJIN, MITD1, NUP62, OC90, PACSIN3, PHKG1, POLR2M, PRKAG1, RBM4, RPL39L, RYR1, STEAP2, TAPT1

Column: NIHMS1554664-supplement-Sup_DataSet_4.xlsx-GO_MS_AB-Unnamed_285
Genes (21): ABRA, ADM, ANAPC2, CDK5, CEP43, DDX19A, DPP4, FDXACB1, LONP1, MAGOH, MITD1, RIMS2, RTN4RL1, RYR3, SFMBT1, SHMT2, SLC10A5, SLC39A13, SON, WNT10B, WNT9B

Column: NIHMS1554664-supplement-Sup_DataSet_4.xlsx-GO_MS_AB-Unnamed_286
Genes (20): C1QTNF12, CACNB2, CD1D, CDC26, EVL, FASTK, GRIN1, JPH2, LEP, MIS18A, MRTFB, POC1A, PSAP, RAVER2, SLCO1B3-SLCO1B7, SNUPN, SP7, SREBF2, STARD9, WEE2

Column: NIHMS1554664-supplement-Sup_DataSet_4.xlsx-GO_MS_AB-Unnamed_287
Genes (20): CD1A, CERS1, HEXIM1, HMGB2, ITPR1, KCNA2, MAP1LC3C, PGP, POLG2, PRKCB, RBM15, RSRC1, SIX2, SON, SPOUT1, SYK, TOR1AIP2, TPPP3, TRIM72, TRPV1

Column: NIHMS1554664-supplement-Sup_DataSet_4.xlsx-GO_MS_AB-Unnamed_288
Genes (19): ADAD1, ADRA1B, ANXA6, BANF1, CACNA1C, CALM3, CATSPER2, CD1C, DBNDD2, GATC, GSTM2, MAN1B1, PPFIA3, PRKACG, PRKN, RSPH1, RTN4RL2, S1PR1, SZT2

Column: NIHMS1554664-supplement-Sup_DataSet_4.xlsx-GO_MS_AB-Unnamed_289
Genes (20): AARSD1, ANK3, ARL2, CACNG2, CD1B, CEBPA, CXCR5, ERCC3, FBXO39, JUNB, KCNJ10, PCNT, SERPINA11, SFN, SLC29A3, SLC30A1, SP1, SPINK1, SRC, WNK2

Column: NIHMS1554664-supplement-Sup_DataSet_4.xlsx-GO_MS_AB-Unnamed_290
Genes (19): AKAP6, BLM, CFAP157, CHCHD10, CHP1, DMAP1, GLMP, IRS2, IWS1, KCTD12, PHB1, PLIN5, PMF1, PTTG1, RSL1D1, SNF8, STK32C, TMEM43, UBE2U

Column: NIHMS1554664-supplement-Sup_DataSet_4.xlsx-GO_MS_AB-Unnamed_291
Genes (19): ARIH2, ATP6V0D1, BRSK1, CWC22, DRD3, GET4, ILK, INSIG1, INSR, LOXHD1, LYN, MTOR, PGAM2, PRKAR1B, PTGER4, RRS1, SLC17A8, SLC22A6, SYCE2

Column: NIHMS1554664-supplement-Sup_DataSet_4.xlsx-GO_MS_AB-Unnamed_292
Genes (19): ATL1, BCL2, BCL2L1, CALR, EDNRA, GRM8, MAPK7, PINX1, PPARA, SERPINA5, SOX17, SPC24, STIM1, TAOK1, TBL1XR1, TECPR1, TWF2, U2SURP, ZFYVE28

Column: NIHMS1554664-supplement-Sup_DataSet_4.xlsx-GO_MS_AB-Unnamed_293
Genes (18): DEFB1, EIF2AK3, ENTPD5, GBA1, JSRP1, LMNA, LRRK2, LYN, NRXN1, PLN, PLRG1, PRKCB, PTPN11, RAB12, SLBP, SSTR5, TMEM178A, TRAPPC10

Column: NIHMS1554664-supplement-Sup_DataSet_4.xlsx-GO_MS_AB-Unnamed_294
Genes (18): AKR1C3, CACNB3, CCNF, GEMIN4, KASH5, KCNRG, KLHL11, LRRC66, LSM6, PLK1, POLR2M, PRL, PTH, SLC48A1, SPATA46, SUN1, TH, VPS11

Column: NIHMS1554664-supplement-Sup_DataSet_4.xlsx-GO_MS_AB-Unnamed_295
Genes (18): ARC, ATP23, AURKB, BCL2, GJA1, HCLS1, ID4, ITGB3, PRMT9, RACGAP1, SLC35F6, SPAG11B, SPOCK3, TAL1, TRPV3, VPS28, WDR5, ZNRF2

Column: NIHMS1554664-supplement-Sup_DataSet_4.xlsx-GO_MS_AB-Unnamed_296
Genes (18): APOC4, BEST1, CCDC78, CD247, CEBPB, DAPK3, KLHL21, NAPEPLD, NCOR2, NPM1, PRNP, RAD23A, SCRIB, SERPINA3, SLC30A6, SLC4A2, TENT2, VPS16

Column: NIHMS1554664-supplement-Sup_DataSet_4.xlsx-GO_MS_AB-Unnamed_297
Genes (17): AP2M1, CCNF, CERS6, GRM1, INCA1, MAP4K2, OR56A1, RPL38, RYR3, SDHAF3, SETD2, SHARPIN, SLC3A2, SPMIP6, TRA2A, UBA52, VANGL2

Column: NIHMS1554664-supplement-Sup_DataSet_4.xlsx-GO_MS_AB-Unnamed_298
Genes (17): BMP6, CD300LG, CD3E, CHRM2, CTNNB1, DHCR7, HRH1, PBK, PLEKHM1, PRKAA2, PRKACG, PRKAG1, SLU7, SOCS4, SP3, SPINK14, TGFA

Column: NIHMS1554664-supplement-Sup_DataSet_4.xlsx-GO_MS_AB-Unnamed_299
Genes (17): ANXA4, AP2A1, DISC1, ESRRA, HJV, LETM1, MRGPRF, NFAM1, PENK, SGO2, SLC25A27, SNRPE, STRBP, TGM2, TPCN2, USP49, ZNRF2

Column: NIHMS1554664-supplement-Sup_DataSet_4.xlsx-GO_MS_AB-Unnamed_300
Genes (17): CACNA2D1, CTSS, GMFB, IL13, IRGM, KPNA2, MAP2K1, OR5T1, PHOSPHO1, RACK1, RPL10L, SPICE1, SRC, TNKS, TRIM46, VIRMA, YOD1

Column: NIHMS1554664-supplement-Sup_DataSet_4.xlsx-GO_MS_AB-Unnamed_301
Genes (17): CLASP2, CSNK1G1, CXCL11, FZD5, GAS6, GPX3, GUCA2A, KCTD2, METTL3, OR56A4, PPBP, PSIP1, SCAI, SERPINA1, THY1, TLR9, ZHX3

Column: NIHMS1554664-supplement-Sup_DataSet_4.xlsx-GO_MS_AB-Unnamed_302
Genes (17): AGFG1, ANTXR2, CDC42SE1, CEP57, ENPP1, GNL3, GRIN2A, HNRNPK, JPH3, KCTD11, LEP, NPLOC4, P2RY12, PTTG1IP, RDH14, SPICE1, STK32A

Column: NIHMS1554664-supplement-Sup_DataSet_4.xlsx-GO_MS_AB-Unnamed_303
Genes (17): ATXN7, DDOST, DPY19L1, DTX3L, FIS1, INTU, JAM3, KCTD16, MAP3K2, MTA1, MTOR, MX2, NIPA1, PCF11, SERPINB2, SH3PXD2B, UBASH3B

Column: NIHMS1554664-supplement-Sup_DataSet_4.xlsx-GO_MS_AB-Unnamed_304
Genes (17): CFAP100, DHX36, FBXL7, KCTD8, LEMD3, LRPAP1, MAP9, PRKD1, PRPF18, SIK2, SLC25A28, SLN, SPATA19, SREBF2, STYX, VMA12, VSTM5

Column: NIHMS1554664-supplement-Sup_DataSet_4.xlsx-GO_MS_AB-Unnamed_305
Genes (17): ADRA2C, BTBD9, CDK1, DPCD, GOLT1A, GRIA1, MALRD1, METTL3, MIF, PTTG1, SLC30A1, SLC9B2, SPRED2, SPRY1, TMEM150C, TRAF6, XPOT

Column: NIHMS1554664-supplement-Sup_DataSet_4.xlsx-GO_MS_AB-Unnamed_306
Genes (16): AKAP13, AKIRIN1, CDCA7L, CPSF2, DENND5B, FOXC2, KCTD7, MON1A, PDE4B, PLN, POC1A, SLC24A2, SLC35B4, STING1, TBATA, UBE2G2

Column: NIHMS1554664-supplement-Sup_DataSet_4.xlsx-GO_MS_AB-Unnamed_307
Genes (17): AP5B1, BTBD6, CHMP4A, DRD1, LCMT1, LEO1, LPA, MAP9, MCU, PLA2G1B, PPM1D, RAB11B, SGPL1, SHH, SLC29A2, SOX11, TLR3

Column: NIHMS1554664-supplement-Sup_DataSet_4.xlsx-GO_MS_AB-Unnamed_308
Genes (16): ANO6, BORCS8, BRK1, CATSPER2, CHMP4C, FAF1, KCNMA1, KPNA7, NLRP6, NUDT21, PLIN5, PPP1R14C, PRKCE, PRKN, RANBP3L, STEAP1

Column: NIHMS1554664-supplement-Sup_DataSet_4.xlsx-GO_MS_AB-Unnamed_309
Genes (14): BANF1, CDC42BPG, CHMP4C, CXCL13, FAM20C, GCGR, LRRTM3, NPAP1, PRKN, ROR1, SNRPD1, SOX17, SUN5, TMEM37

Column: NIHMS1554664-supplement-Sup_DataSet_4.xlsx-GO_MS_AB-Unnamed_310
Genes (15): CHD7, CTDNEP1, CTNNBIP1, CTSB, DNAAF5, PHACTR4, PPP1CC, PPP1R3G, RAD21, RBFOX3, SFXN2, SOSTDC1, SV2B, TBC1D21, ZNRF1

Column: NIHMS1554664-supplement-Sup_DataSet_4.xlsx-GO_MS_AB-Unnamed_311
Genes (15): APOC2, GPX4, KPNA4, KSR2, LPAR3, NPTN, RACK1, SRRM2, SUN1, SYN3, SYNE3, TMEM184A, TMEM64, UBE2H, WASHC5

Column: NIHMS1554664-supplement-Sup_DataSet_4.xlsx-GO_MS_AB-Unnamed_312
Genes (15): ATP2B2, CDK5, DCSTAMP, EIF2AK3, KLHL26, LAMP1, LMNB2, NMUR1, PDE2A, PENK, POLR2G, PPP1R3E, SKA3, SPINK9, USP7

Column: NIHMS1554664-supplement-Sup_DataSet_4.xlsx-GO_MS_AB-Unnamed_313
Genes (15): ABRAXAS2, AXL, BOK, CHP1, LRRC3C, NHLRC1, NKX1-1, P2RY6, PIP5K1C, SF1, SOX2, STEAP2, TMEM67, TP53RK, UBAP1

Column: NIHMS1554664-supplement-Sup_DataSet_4.xlsx-GO_MS_AB-Unnamed_314
Genes (15): BCL2, CDC40, DPY19L2, E2F7, EXT1, LRRK2, MARCHF8, MOS, PAFAH1B2, SERPINB4, SPPL3, SUMO2, UGT1A8, WASHC5, ZNRF1

Column: NIHMS1554664-supplement-Sup_DataSet_4.xlsx-GO_MS_AB-Unnamed_315
Genes (15): APOD, DEUP1, EIF6, ERN1, LRRK2, OXSR1, PCLO, PRNP, RET, SEPTIN2, SERPINB5, SLC30A2, SLC8A1, SNRNP48, ZFYVE19

Column: NIHMS1554664-supplement-Sup_DataSet_4.xlsx-GO_MS_AB-Unnamed_316
Genes (15): AHCYL1, AKR1C3, ANAPC16, CALR, CEP43, CNNM4, GRK2, IL16, INS, PDE2A, PIP4P1, RNF222, SKA3, TMEM119, TXNDC2

Column: NIHMS1554664-supplement-Sup_DataSet_4.xlsx-GO_MS_AB-Unnamed_317
Genes (14): ADCK5, AMN, ARL2, BMP8A, DNAAF2, FHIT, ING2, NIPAL4, OR13F1, POM121, RCC1, SV2A, USP39, WEE1

Column: NIHMS1554664-supplement-Sup_DataSet_4.xlsx-GO_MS_AB-Unnamed_318
Genes (14): ABRAXAS2, ADAM29, AEN, CCL19, HNRNPH1, IPO4, MAP3K11, PLK1, RAB8B, RFLNB, SIAH1, SPINK13, STC1, ZDHHC17

Column: NIHMS1554664-supplement-Sup_DataSet_4.xlsx-GO_MS_AB-Unnamed_319
Genes (14): ADAM18, ANAPC7, ATP6V0D1, CCK, CD2BP2, CEP295, HAP1, HPS6, MAPRE2, NF1, NOG, PLK3, PPME1, SYNE4

Column: NIHMS1554664-supplement-Sup_DataSet_4.xlsx-GO_MS_AB-Unnamed_320
Genes (14): ANKRD49, CALM3, CEP57, CHRNA9, ERC2, FNIP1, KREMEN1, NKX3-1, PCBP2, PELI3, PLEKHF1, RGPD4, SNUPN, TNRC18

Column: NIHMS1554664-supplement-Sup_DataSet_4.xlsx-GO_MS_AB-Unnamed_321
Genes (14): ATP2A2, B2M, BRSK2, ELFN1, GOLGA2, KPNA2, KPNA5, PDILT, PSMD12, RAMAC, SLC18A3, TMPRSS3, TOB2, WEE1

Column: NIHMS1554664-supplement-Sup_DataSet_4.xlsx-GO_MS_AB-Unnamed_322
Genes (14): ATR, CCR5, CDT1, CLN3, DDIT3, ELSPBP1, FBXL22, HDGFL3, HNRNPF, PLCB1, PRKD1, SPINK8, STYX, VPS39

Column: NIHMS1554664-supplement-Sup_DataSet_4.xlsx-GO_MS_AB-Unnamed_323
Genes (14): APOC2, BNC1, CCDC68, CSF1, LRRK2, MTA1, NPPA, PDIA3, PDIK1L, PTH1R, SDAD1, SF3B5, TOPORS, TUBA1A

Column: NIHMS1554664-supplement-Sup_DataSet_4.xlsx-GO_MS_AB-Unnamed_324
Genes (14): BTBD8, CATSPER1, CCNE2, CD2AP, GRIN2C, HNRNPA3, IPO9, NDEL1, NPIPA1, SNX20, TUBA1C, UGT1A1, ZBTB40, ZNF35

Column: NIHMS1554664-supplement-Sup_DataSet_4.xlsx-GO_MS_AB-Unnamed_325
Genes (14): BMERB1, CDK2AP2, CHRNA7, CRTAP, GRM7, HCRT, LSM3, MX2, PBX1, RPS6KB2, SMURF1, SVIP, UBXN6, UGT1A8

Column: NIHMS1554664-supplement-Sup_DataSet_4.xlsx-GO_MS_AB-Unnamed_326
Genes (14): CLK2, DDRGK1, GNG3, KCNE3, MIS12, PCLAF, PTCH1, RILP, SERPINB10, SLC6A9, SMG5, SPATA24, THAP7, TSEN34

Column: NIHMS1554664-supplement-Sup_DataSet_4.xlsx-GO_MS_AB-Unnamed_327
Genes (14): FOXA3, MAP3K19, MME, MPLKIP, ORAI3, PLK1, PLRG1, SPRN, STYX, TPCN2, WDR81, WFDC6, WWOX, XPOT

Column: NIHMS1554664-supplement-Sup_DataSet_4.xlsx-GO_MS_AB-Unnamed_328
Genes (14): CD320, EFCAB7, GTSF1, ISG15, MAP1A, NOC4L, PPIH, SEPTIN2, SLC30A7, SLC35G1, TRAPPC4, UGT1A7, ULK1, WWP2

Column: NIHMS1554664-supplement-Sup_DataSet_4.xlsx-GO_MS_AB-Unnamed_329
Genes (14): CSDC2, EPPIN-WFDC6, FLVCR1, FSHR, GOLGA2, GRIN1, ING2, INTS5, NF1, NIM1K, RAB4A, RANBP17, SEMA4D, SMURF1

Column: NIHMS1554664-supplement-Sup_DataSet_4.xlsx-GO_MS_AB-Unnamed_330
Genes (14): CLP1, DNAAF19, FAF1, HASPIN, NAIP, PYGO1, RAB31, S100A9, SARNP, SLC6A17, UBE2J1, USP39, WNT7B, ZDHHC13

Column: NIHMS1554664-supplement-Sup_DataSet_4.xlsx-GO_MS_AB-Unnamed_331
Genes (14): ANO6, APOBEC4, ATP1A1, DZIP3, FAM20C, IPO7, KATNAL2, KPNA7, KRT9, NBR1, RAB40C, RGS14, SERPINE3, SFTPC

Column: NIHMS1554664-supplement-Sup_DataSet_4.xlsx-GO_MS_AB-Unnamed_332
Genes (14): CALM1, CD19, ERN1, GKN1, LDLRAD4, MROH2B, NCKAP5L, NPAP1, OSTN, PINX1, PROK2, RACK1, RBM4B, RNPS1

Column: NIHMS1554664-supplement-Sup_DataSet_4.xlsx-GO_MS_AB-Unnamed_333
Genes (13): ADORA1, BCL2L1, BICD2, CDK1, CLK3, CRACR2B, DNAAF3, FZD9, IL12A, NUP62, RBM4, TRIM13, UNC13B

Column: NIHMS1554664-supplement-Sup_DataSet_4.xlsx-GO_MS_AB-Unnamed_334
Genes (14): CARD18, CCR1, CDCA4, CDK2AP2, CSNK1A1L, CSNK1E, FAT4, GPR35, KCNJ11, NCKIPSD, NSG1, PRPF8, SCAMP5, SPATA46

Column: NIHMS1554664-supplement-Sup_DataSet_4.xlsx-GO_MS_AB-Unnamed_335
Genes (13): C2CD3, DDX23, F2, GRM3, MELTF, P2RX2, PAK2, PHB2, PRKCE, RYR1, SFTPB, SLC9C1, UBXN2B

Column: NIHMS1554664-supplement-Sup_DataSet_4.xlsx-GO_MS_AB-Unnamed_336
Genes (13): BCL2L1, BDH2, BHLHA15, CTNNB1, IARS1, MAPK15, OVOL1, PARM1, POM121L12, RSRC1, SYT15, UBA52, ZNF383

Column: NIHMS1554664-supplement-Sup_DataSet_4.xlsx-GO_MS_AB-Unnamed_337
Genes (13): CCDC63, EIF6, F2RL2, LMTK1, NF1, OR56A1, PCSK9, RNF103, SART1, SYCE1, SYT3, TMEM120B, ULK4

Column: NIHMS1554664-supplement-Sup_DataSet_4.xlsx-GO_MS_AB-Unnamed_338
Genes (12): ANTXR1, CCDC88B, CEBPA, CPLX3, CSTF3, F2R, F2RL1, OR1A2, PDLIM7, PRKAG1, SLC2A14, TMEM201

Column: NIHMS1554664-supplement-Sup_DataSet_4.xlsx-GO_MS_AB-Unnamed_339
Genes (12): CFL1, CSTF2T, GRIK2, HOOK3, IQCF1, JPT1, LIMK2, NSG2, OR5T1, SND1, STRADA, VDAC1

Column: NIHMS1554664-supplement-Sup_DataSet_4.xlsx-GO_MS_AB-Unnamed_340
Genes (11): CACNB4, CAMK1D, CKS1B, COL13A1, IHO1, MTCL1, NEMP2, POLR2L, SFXN1, UBB, VAMP2

Column: NIHMS1554664-supplement-Sup_DataSet_4.xlsx-GO_MS_AB-Unnamed_341
Genes (11): CAV3, CEP120, DBNDD2, ENPP1, HNRNPA0, INSR, MST1, POM121, RIPK4, STEAP1, TNKS

Column: NIHMS1554664-supplement-Sup_DataSet_4.xlsx-GO_MS_AB-Unnamed_342
Genes (11): AGFG1, ATP6V0E2, CHEK2, DOC2B, ERN1, LCK, ODAD2, PIK3R4, SLC30A8, SMOC1, ZNRD2

Column: NIHMS1554664-supplement-Sup_DataSet_4.xlsx-GO_MS_AB-Unnamed_343
Genes (10): ATF5, CD8B, GEMIN4, GPER1, IPO4, PRKD1, SLC8A1, SMURF1, TOPAZ1, VEGFB

Column: NIHMS1554664-supplement-Sup_DataSet_4.xlsx-GO_MS_AB-Unnamed_344
Genes (10): FXN, MYO6, NRBP2, OR56A4, PRL, PUF60, RGS14, RORB, SNX33, TDRD12

Column: NIHMS1554664-supplement-Sup_DataSet_4.xlsx-GO_MS_AB-Unnamed_345
Genes (10): CDK10, CMTR2, GRIN2A, KPNA5, PLK3, PTK2, RIPPLY2, SLCO4C1, TRPV6, WASHC2C

Column: NIHMS1554664-supplement-Sup_DataSet_4.xlsx-GO_MS_AB-Unnamed_346
Genes (10): ANXA4, BMPR2, CATSPERD, CCDC8, DENND5A, LIG4, LSM10, MAPK11, MICU2, MYD88

Column: NIHMS1554664-supplement-Sup_DataSet_4.xlsx-GO_MS_AB-Unnamed_347
Genes (10): CATSPER1, CNTROB, COL5A2, GRK1, IGF2R, PDZD8, PRKD1, RHOD, SNRPE, ZWILCH

Column: NIHMS1554664-supplement-Sup_DataSet_4.xlsx-GO_MS_AB-Unnamed_348
Genes (10): BCR, BRSK2, COMMD1, DHRS7C, LGR4, MYO1C, PDCD6IP, PRM1, SLC39A13, TSEN54

Column: NIHMS1554664-supplement-Sup_DataSet_4.xlsx-GO_MS_AB-Unnamed_349
Genes (10): ARL6IP4, AVPR1A, BTC, GABARAP, GOLIM4, MAPK12, PAM16, PDE4B, RUVBL1, S100A6

Column: NIHMS1554664-supplement-Sup_DataSet_4.xlsx-GO_MS_AB-Unnamed_350
Genes (10): CDK1, COX11, IPO9, MARCHF3, SBK1, SF3A3, SLC24A3, TWIST2, UBE2C, ZSCAN2

Column: NIHMS1554664-supplement-Sup_DataSet_4.xlsx-GO_MS_AB-Unnamed_351
Genes (10): CKAP5, CNTD1, DCLK2, FAM169A, LRRK2, PRKCB, RDH14, REP15, SNRNP35, TCN2

Column: NIHMS1554664-supplement-Sup_DataSet_4.xlsx-GO_MS_AB-Unnamed_352
Genes (10): BGLAP, CENPS, GALR1, GRK5, HSF1, SIX5, STAC3, STK40, TRAF6, TTLL6

Column: NIHMS1554664-supplement-Sup_DataSet_4.xlsx-GO_MS_AB-Unnamed_353
Genes (10): ARHGAP1, B2M, CALHM1, CCNE2, CEBPA, MACO1, NR2C2, PIK3R4, PRPF39, TPPP

Column: NIHMS1554664-supplement-Sup_DataSet_4.xlsx-GO_MS_AB-Unnamed_354
Genes (10): CLEC5A, DAPK1, DISP3, KDF1, MAP6, NECTIN3, RASA3, SCNN1G, TMEM9B, ZFP36L1

Column: NIHMS1554664-supplement-Sup_DataSet_4.xlsx-GO_MS_AB-Unnamed_355
Genes (9): ADARB2, CAPZA3, CHMP6, DNAI2, EPB42, NEK5, RANBP17, RUVBL1, TRDN

Column: NIHMS1554664-supplement-Sup_DataSet_4.xlsx-GO_MS_AB-Unnamed_356
Genes (9): CIMAP1A, DCTN1, HDAC3, PDE2A, PELI1, RNPC3, SFN, SMAD3, VPS37D

Column: NIHMS1554664-supplement-Sup_DataSet_4.xlsx-GO_MS_AB-Unnamed_357
Genes (9): BOK, CFAP46, CHMP6, CPSF4L, DPY19L2, IPO7, MAP3K5, STIM1, TPCN1

Column: NIHMS1554664-supplement-Sup_DataSet_4.xlsx-GO_MS_AB-Unnamed_358
Genes (9): ANAPC2, CNEP1R1, GTF2F2, IRAK4, JSRP1, OR13F1, RSPH9, RUFY1, TSSK6

Column: NIHMS1554664-supplement-Sup_DataSet_4.xlsx-GO_MS_AB-Unnamed_359
Genes (9): CACNB3, CDC26, GRK6, MOS, NUP62, PRM3, SLC38A9, SRSF10, ZDHHC17

Column: NIHMS1554664-supplement-Sup_DataSet_4.xlsx-GO_MS_AB-Unnamed_360
Genes (9): ANKLE2, CCDC63, CLVS1, HMX2, LTC4S, RPS6KL1, SESTD1, TMC8, TNP2

Column: NIHMS1554664-supplement-Sup_DataSet_4.xlsx-GO_MS_AB-Unnamed_361
Genes (9): CETN1, DNASE1, MCMDC2, NPSR1, PIM3, SCARA5, SF3B3, SNX18, TNKS

Column: NIHMS1554664-supplement-Sup_DataSet_4.xlsx-GO_MS_AB-Unnamed_362
Genes (9): BDKRB2, C14orf39, CPTP, DAG1, GJA4, RCC2, SNX18, SUPT5H, TLK1

Column: NIHMS1554664-supplement-Sup_DataSet_4.xlsx-GO_MS_AB-Unnamed_363
Genes (9): AQP1, ATP13A5, CNP, GGN, PRPF40A, SCNN1B, STK39, TAS1R2, TMEM150B

Column: NIHMS1554664-supplement-Sup_DataSet_4.xlsx-GO_MS_AB-Unnamed_364
Genes (9): CALR, CDC42BPB, HJV, PCBP2, PLK3, RCC2, TERB1, TRPV2, ZNRF2

Column: NIHMS1554664-supplement-Sup_DataSet_4.xlsx-GO_MS_AB-Unnamed_365
Genes (9): ADARB1, CEP19, EIF5AL1, LETM1, MTOR, OR2A4, P2RX2, PRF1, RNF151

Column: NIHMS1554664-supplement-Sup_DataSet_4.xlsx-GO_MS_AB-Unnamed_366
Genes (9): ALPK2, BRSK2, CATSPER4, DDX42, GPR62, GRM5, PLD6, POLR2M, SETD2

Column: NIHMS1554664-supplement-Sup_DataSet_4.xlsx-GO_MS_AB-Unnamed_367
Genes (9): CEP135, GRK5, HOXB4, IL13, RAP2B, RYR1, TDRD6, UBL5, ZNF224

Column: NIHMS1554664-supplement-Sup_DataSet_4.xlsx-GO_MS_AB-Unnamed_368
Genes (9): ATP2A1, CALR3, CEP63, CXCL11, DCTN2, SLC9A9, TDRP, TOP1, ZNF830

Column: NIHMS1554664-supplement-Sup_DataSet_4.xlsx-GO_MS_AB-Unnamed_369
Genes (8): ANXA2, CACNA1H, CKAP5, FBXL7, MAP3K3, MEIOC, NPR1, TSEN15

Column: NIHMS1554664-supplement-Sup_DataSet_4.xlsx-GO_MS_AB-Unnamed_370
Genes (8): AP2A2, BMPR2, CD52, CDK5R1, MRGPRX2, RBM20, SLC30A10, SSTR2

Column: NIHMS1554664-supplement-Sup_DataSet_4.xlsx-GO_MS_AB-Unnamed_371
Genes (8): CDKL4, CHEK2, DRD5, LIME1, RAB11B, SPEM1, TRPV1, WDR73

Column: NIHMS1554664-supplement-Sup_DataSet_4.xlsx-GO_MS_AB-Unnamed_372
Genes (8): ANXA6, ATP6V0A2, GEN1, KMT5A, P2RY1, PRKAG1, SARNP, TSSK2

Column: NIHMS1554664-supplement-Sup_DataSet_4.xlsx-GO_MS_AB-Unnamed_373
Genes (8): ADIG, ADRA1B, DNHD1, HGS, HTT, KNTC1, RNPS1, STK38L

Column: NIHMS1554664-supplement-Sup_DataSet_4.xlsx-GO_MS_AB-Unnamed_374
Genes (8): MYO5A, PMEL, PTCHD3, RCC1, SEPTIN9, SLC30A1, SUPT4H1, TSSK1B

Column: NIHMS1554664-supplement-Sup_DataSet_4.xlsx-GO_MS_AB-Unnamed_375
Genes (8): ANKFY1, CCDC66, CDCA2, CSNK1E, KISS1, RBMXL1, SPG7, TDRKH

Column: NIHMS1554664-supplement-Sup_DataSet_4.xlsx-GO_MS_AB-Unnamed_376
Genes (8): ATP6V0C, DDX47, ERO1A, LMLN, MAPK15, PLA2G1B, SBK3, TEX19

Column: NIHMS1554664-supplement-Sup_DataSet_4.xlsx-GO_MS_AB-Unnamed_377
Genes (8): CPEB1, KLHDC8B, LAMP1, LIMK2, NME2, NPM1, PLCG2, S1PR1

Column: NIHMS1554664-supplement-Sup_DataSet_4.xlsx-GO_MS_AB-Unnamed_378
Genes (8): CACNA1E, CADM1, CDK11B, FASTKD5, FPR1, PIP5K1C, PLK5, SETD2

Column: NIHMS1554664-supplement-Sup_DataSet_4.xlsx-GO_MS_AB-Unnamed_379
Genes (8): BACE1, CDK3, CEP97, KIF18B, PAPOLB, PLN, PRKCE, TMEM119

Column: NIHMS1554664-supplement-Sup_DataSet_4.xlsx-GO_MS_AB-Unnamed_380
Genes (8): FES, GJC2, KCNK3, PPIL3, PRKDC, SAPCD2, SPATA32, TPCN1

Column: NIHMS1554664-supplement-Sup_DataSet_4.xlsx-GO_MS_AB-Unnamed_381
Genes (8): CAV3, CHD7, CSNK2A3, ISY1, LAMTOR4, OPA1, PIWIL3, PPP1CC

Column: NIHMS1554664-supplement-Sup_DataSet_4.xlsx-GO_MS_AB-Unnamed_382
Genes (7): CDK11B, LPAR3, LRRK2, ODF4, RYR3, SEPTIN10, SKA2

Column: NIHMS1554664-supplement-Sup_DataSet_4.xlsx-GO_MS_AB-Unnamed_383
Genes (6): CEP63, FGF3, MVB12B, NALF1, OSBP2, P2RY6

Column: NIHMS1554664-supplement-Sup_DataSet_4.xlsx-GO_MS_AB-Unnamed_384
Genes (6): AP2A1, BCL2, GSTM2, HEPACAM2, IMMP2L, RP1L1

Column: NIHMS1554664-supplement-Sup_DataSet_4.xlsx-GO_MS_AB-Unnamed_385
Genes (7): ANXA6, C3AR1, CHEK2, JAG2, PIK3R4, STH, STIMATE

Column: NIHMS1554664-supplement-Sup_DataSet_4.xlsx-GO_MS_AB-Unnamed_386
Genes (6): CNTN2, DIO3, HSF1, PRND, PRPF40A, VDAC1

Column: NIHMS1554664-supplement-Sup_DataSet_4.xlsx-GO_MS_AB-Unnamed_387
Genes (6): ANAPC7, EFNA5, IRAK4, MYBL1, PHB2, PRNP

Column: NIHMS1554664-supplement-Sup_DataSet_4.xlsx-GO_MS_AB-Unnamed_388
Genes (7): ADRA1D, DYNC1H1, FMC1-LUC7L2, INPP5J, NPAP1, SLC29A3, TLR9

Column: NIHMS1554664-supplement-Sup_DataSet_4.xlsx-GO_MS_AB-Unnamed_389
Genes (7): BICD2, BLM, CALB2, CCIN, EPPIN-WFDC6, GTF2H5, NTRK1

Column: NIHMS1554664-supplement-Sup_DataSet_4.xlsx-GO_MS_AB-Unnamed_390
Genes (6): ARC, CCL11, KIF18B, LYN, SVIL, ZPBP2

Column: NIHMS1554664-supplement-Sup_DataSet_4.xlsx-GO_MS_AB-Unnamed_391
Genes (5): CCL19, KLHL32, PDGFA, SAPCD2, SCAMP5

Column: NIHMS1554664-supplement-Sup_DataSet_4.xlsx-GO_MS_AB-Unnamed_392
Genes (6): COMMD1, GRIN2B, H1-7, INPP5B, TRDN, UVRAG

Column: NIHMS1554664-supplement-Sup_DataSet_4.xlsx-GO_MS_AB-Unnamed_393
Genes (5): ADCY5, KATNA1, KLHL9, NANOS3, SNX2

Column: NIHMS1554664-supplement-Sup_DataSet_4.xlsx-GO_MS_AB-Unnamed_394
Genes (5): DLL1, KIF24, MORN2, RAB12, SAA1

Column: NIHMS1554664-supplement-Sup_DataSet_4.xlsx-GO_MS_AB-Unnamed_395
Genes (5): BSPH1, CFAP73, SLC48A1, SYCP1, XCR1

Column: NIHMS1554664-supplement-Sup_DataSet_4.xlsx-GO_MS_AB-Unnamed_396
Genes (5): CCR9, LEPROT, MAPT, NANOS2, ZNF830

Column: NIHMS1554664-supplement-Sup_DataSet_4.xlsx-GO_MS_AB-Unnamed_397
Genes (5): AP1G2, CHP1, HAP1, SERPINA5, TOP1

Column: NIHMS1554664-supplement-Sup_DataSet_4.xlsx-GO_MS_AB-Unnamed_398
Genes (5): C1QTNF1, CFAP54, DNAJB13, POU3F3, VPS16

Column: NIHMS1554664-supplement-Sup_DataSet_4.xlsx-GO_MS_AB-Unnamed_399
Genes (5): CATSPER4, CHRNA9, HEPACAM2, SPOUT1, UBA52

Column: NIHMS1554664-supplement-Sup_DataSet_4.xlsx-GO_MS_AB-Unnamed_400
Genes (5): ATP2A2, CPTP, DCLRE1A, KIF19, SHISA6

Column: NIHMS1554664-supplement-Sup_DataSet_4.xlsx-GO_MS_AB-Unnamed_401
Genes (5): CENPW, DDIT3, LRRK2, PLEKHM1, XRCC2

Column: NIHMS1554664-supplement-Sup_DataSet_4.xlsx-GO_MS_AB-Unnamed_402
Genes (5): CHRNA7, DCTN1, PAX5, PGA3, RGPD4

Column: NIHMS1554664-supplement-Sup_DataSet_4.xlsx-GO_MS_AB-Unnamed_403
Genes (5): CALCB, DYNC1H1, SIAH1, TAS2R13, TLR9

Column: NIHMS1554664-supplement-Sup_DataSet_4.xlsx-GO_MS_AB-Unnamed_404
Genes (5): HTT, IGF2R, MAP10, SLC35G1, TICAM2

Column: NIHMS1554664-supplement-Sup_DataSet_4.xlsx-GO_MS_AB-Unnamed_405
Genes (5): NUP62, PIWIL2, PLA2G4B, STMN3, TAC4

Column: NIHMS1554664-supplement-Sup_DataSet_4.xlsx-GO_MS_AB-Unnamed_406
Genes (5): BOK, LBH, ODAD3, TXNRD3, UBAP1L

Column: NIHMS1554664-supplement-Sup_DataSet_4.xlsx-GO_MS_AB-Unnamed_407
Genes (5): CHMP4A, GRIN1, MEIG1, PPP1CB, UVRAG

Column: NIHMS1554664-supplement-Sup_DataSet_4.xlsx-GO_MS_AB-Unnamed_408
Genes (5): CCDC69, CD19, HAUS3, INS, STYX

Column: NIHMS1554664-supplement-Sup_DataSet_4.xlsx-GO_MS_AB-Unnamed_409
Genes (5): CHMP1B, GPR4, SYCE3, SYCP1, TOGARAM1

Column: NIHMS1554664-supplement-Sup_DataSet_4.xlsx-GO_MS_AB-Unnamed_410
Genes (5): ATOX1, BOD1L2, PGA5, PRC1, UBE2J1

Column: NIHMS1554664-supplement-Sup_DataSet_4.xlsx-GO_MS_AB-Unnamed_411
Genes (5): GH1, GPR35, INPP5B, KIAA0753, PDXP

Column: NIHMS1554664-supplement-Sup_DataSet_4.xlsx-GO_ALS_FB-intersection
Genes (194): ABCB4, ABCC8, ACADVL, ADGRB2, ADRB1, AGK, AHCY, AKAP8L, ALS2, AP2B1, ARHGAP33, ATP1A2, ATP8B1, BAD, BAIAP2L1, BAZ2A, BRCA1, CACNA1G, CACNA2D2, CALCR, CAMK2A, CASP8, CCL26, CD209, CD38, CD44, CD74, CDHR2, CFLAR, CFTR, CHERP, CHGA, CISH, CNTN1, CNTNAP1, CREBBP, CRY1, CTDP1, CUL3, CX3CL1, CYBA, CYP26B1, DDX5, DHX33, DKKL1, DLG1, DNAH9, DNM1, DNM2, DPM1, DRD4, DVL2, EDN1, EHD3, ELAC2, EP300, ERCC1, FARP2, FGF10, FGR, FKBP1A, FKBP4, FUZ, FYN, GCLC, GLI3, GNAS, GSK3B, GUCA1A, GUCY1B1, HBZ, HECW1, HGF, HPF1, HS3ST1, HSD17B6, HSPA5, ICA1, IFT74, IGF1, IL33R, ITCH, ITGA3, ITGA6, ITGAL, KDM1A, KEAP1, KMT2E, KRIT1, LAG3, LASP1, LIMA1, LRP1, LRP6, LTF, M6PR, MAD1L1, MAN2B2, MAPK8IP2, MCM10, MDH1, MED24, MEF2C, MEOX1, MLXIPL, MNAT1, MPO, MRE11, MRTO4, MYLK, MYOC, MYOM2, NCAPH2, NDC1, NDST1, NDUFAB1, NEDD4L, NIPAL3, NOS2, NPC1L1, NR1H4, NSF, OPRK1, PAF1, PAFAH1B1, PARP6, PAX7, PCM1, PCSK5, PDK2, PERP, PI4K2B, PIAS1, PIGQ, PKD1, PLA2G10, PLAUR, PLXND1, POLDIP2, POLR3B, PON1, PPARGC1A, PRMT1, PSMB1, RABEP1, RAD51, RAD52, RC3H2, RHBDF1, RNF126, RNF216, RORA, RPS20, SARM1, SCFD1, SCIN, SEMA3F, SERPINB3, SESN1, SIRT1, SLC11A1, SLC12A2, SLC25A24, SLC2A3, SLC4A1, SMC4, SNAP29, SOX8, SRRT, ST3GAL1, STAG3, STARD3NL, TAC1, TARBP1, TBXAS1, TFPI, TGFB2, TIMP2, TMEM132A, TNPO3, TP63, TPR, TRAPPC6A, TRPM5, TSPO, TSPOAP1, UNC13D, VAMP3, VCL, VIM, VRK1, WIZ, WNT8A, ZDHHC6
